Paper: PMC11119613
Source: Rummagene, which extracts columns of genes from supplementary tables. Genes are given as human symbols even where the study used another organism, and not in the table's order.

Column: cells-13-00821.nxml-Table_1-Gene
Genes (15): BBX CDK19 DICER1 EPB41L1 ESR1 GLRB HIF1A MAP3K1 NEDD9 PATJ PDE4D PHC3 RORA SH3BP4 ZNF367
